Paper: PMC11680604
Gene lists read by software from the paper's tables and supplementary files (Rummagene). Names were converted to human gene symbols, whatever the organism studied; row order is not kept.

Column: 11250_2024_Article_4265.nxml-Table_2-Gene_ID
Genes (24): MTERF2 ELMO3 MYO1G DDX56 MC1R KCNE1 SRA1 CBFA2T3 MYO1F LMAN2 NELL2 ADAMTS12 LY96 LYZ DEF8 EXOC3L1 FKBP4 NMU TUBB3 CDK10 DTX1 SLC4A9 WDPCP CYSTM1
